Paper: PMC11167140
Gene lists read by software from the paper's tables and supplementary files (Rummagene). Names were converted to human gene symbols, whatever the organism studied; row order is not kept.

Column: FSN3-12-3910-s003.docx-0-Sample
Genes (7): ERMAP GC HTT PAEP QPCT SCT TCN1
